Paper: PMC11395490
Gene lists read by software from the paper's tables and supplementary files (Rummagene). Names were converted to human gene symbols, whatever the organism studied; row order is not kept.

Column: ijms-25-09621.nxml-Table_5-Gene
Genes (20): VCAM1 HSPA5 A2M FGFR3 DUSP1 TFRC MAOB DDIT3 GADD45A TAC1 PTGDS SOCS3 TGFB1 GDF15 IGF2 CEBPB TNFAIP3 BCL3 ICAM1 ATF3

Column: ijms-25-09621.nxml-Table_7-Gene
Genes (16): GADD45A APLNR DDIT3 RBFOX3 MAP2 DDC TUBB3 FGFR3 ATF3 A2M TNFAIP3 NGFR APLN HSPA5 VIM SLC2A1
